Paper: PMC11121645
Source: Rummagene, which extracts columns of genes from supplementary tables. Genes are given as human symbols even where the study used another organism, and not in the table's order.

Column: ijms-25-05225.nxml-Table_1-Gene_Name
Genes (5): PSEN1 MAPT BACE1 APP GAPDH
